Gene lists read by software from the paper's tables and supplementary files (Rummagene). Names were converted to human gene symbols, whatever the organism studied; row order is not kept.

Genes (5): BAP1, NF2, SMARCE1, TERT, TRAF7
Column: 701_2022_Article_5301.nxml--Genetic_alteration

Paper: PMC9427889
